Paper: PMC9912946 (part 3 of 3)
Source: Rummagene, which extracts columns of genes from supplementary tables. Genes are given as human symbols even where the study used another organism, and not in the table's order.

Column: peerj-11-14738-s001.xlsx-Table_S6-Table_S6_Metascape_results_for_the_HUB_proteins_of_the_AD-DM2_group
Genes (10): EGFR, ESR1, HSP90AA1, IRS1, MAPK1, MAPK3, PIK3R1, SRC, STAT3, UBC
